Paper: PMC9617369
Gene lists read by software from the paper's tables and supplementary files (Rummagene). Names were converted to human gene symbols, whatever the organism studied; row order is not kept.

Column: 13048_2022_Article_1053.nxml--Gene
Caption: (GLO1), regulator of G-protein signaling 4 (RGS4), sulfite oxidase (SUOX), Semaphorin 3A (SEMA3A). Table **6**  Sequencing information of lncRNAs and mRNAs used for RT-qPCR verificationNEAT1RAB5AMEG3GNG12MST1LGCN1ZEB2-AS1FN1HAS3MMP15GLO1RGS4SUOXSEMA3A
Genes (9): C2CD2 TNFSF15 SYNCRIP SLC16A10 BNIP2 CXCL10 NPIPB15 CNTN3 PGBD5

Column: 13048_2022_Article_1053.nxml--Gene_name
Genes (10): RGS4 SEMA3A GCN1 SUOX MMP15 FN1 HAS3 RAB5A GLO1 GNG12
